Paper: PMC6309024
Gene lists read by software from the paper's tables and supplementary files (Rummagene). Names were converted to human gene symbols, whatever the organism studied; row order is not kept.

Column: main.nxml--Targets
Caption: 2 (IL13Rα2) have been launched for the treatment of solid tumors20, 21, 22, 23 (**Table 3**)  CAR-T targets for treatment of solid tumorsCEAHER2SarcomaHER2+ GlioblastomaEGFRCD133CD70EGFRvIIIMSLNIL13Rα2GD2PSCAcMetGPC3PSMAVEGFR2
Genes (9): CD70 EGFR ERBB2 FOLH1 GPC3 KDR MSLN PROM1 PSCA
